Paper: PMC9660327
Gene lists read by software from the paper's tables and supplementary files (Rummagene). Names were converted to human gene symbols, whatever the organism studied; row order is not kept.

Column: Table_1.docx-0-Genes
Caption: were downloaded from the TISIDB website (http://cis.hku.hk/TISIDB/). A total of 40 immune checkpoints ( **Supplementary Table S1**)  Click here for additional data file
Genes (39): TDO2, HLA-DPA1, IDO2, CD226, TNFSF14, HLA-DOA, CD86, PDCD1, CD274, CD47, HLA-DOB, CD160, CD96, HLA-DRB5, CD40LG, BTLA, CD27, CD28, HLA-DRB1, CD244, HLA-DRA, KIR2DL4, TNFSF15, HLA-DPB1, HLA-C, CD80, HLA-DMB, SLC4A1, CTLA4, HLA-A, HLA-DMA, CD70, TNFSF18, CD276, SIRPA, TNFSF9, BTNL9, TNFSF4, CD48
